Gene lists read by software from the paper's tables and supplementary files (Rummagene). Names were converted to human gene symbols, whatever the organism studied; row order is not kept.

Genes (9): TLR1 TLR2 TLR3 TLR4 TLR5 TLR6 TLR7 TLR8 TLR9
Column: v1.xml-Table_1-Type

Genes (11): CCL2 CCL3 CCL4 CCL5 CXCL1 CXCL10 CXCL2 IL17A IL6 STEAP4 TLR3
Column: v1.xml-Table_2-Mediator

Paper: PMC13506947
